Paper: PMC8005922
Source: Rummagene, which extracts columns of genes from supplementary tables. Genes are given as human symbols even where the study used another organism, and not in the table's order.

Column: biol-2021-0038.nxml--Farm
Caption: in F7 (3.62 log cfu/g) and microscopic filamentous fungi in F6 (2.61 log cfu/g) (**Table 1**)  Microbial counts in sheep cheese “Bryndza” (average ± SD log cfu/g)F1F2F3F4F5F6F7F8
Genes (6): ATP5PF, F2, F3, F5, F7, F8
